Paper: PMC9945943
Gene lists read by software from the paper's tables and supplementary files (Rummagene). Names were converted to human gene symbols, whatever the organism studied; row order is not kept.

Column: pnas.2204427120.sd11.xlsx-Sheet1-Protein_name
Caption: Dataset S11 (XLSX)  Click here for additional data file
Genes (10): ENO1, GAPDH, GPI, PDHA1, PFKM, PGAM1, PGK1, PGM1, PKM, PYGM
